Paper: PMC6307133
Source: Rummagene, which extracts columns of genes from supplementary tables. Genes are given as human symbols even where the study used another organism, and not in the table's order.

Column: 12862_2018_1337_MOESM4_ESM.txt--Gene_ID
Caption: dispersed duplicated Sox genes are generally not closely linked to other duplicated genes (Fig. **4**)  Table 2. Gene and scaffold IDs of Sox and linked genes in the P. tepidariorum genome. (TXT 8 kb)
Genes (35): DTNB H2BC21 CIAO1 CLUH ALPL MTFMT IFT80 GAS2 ANP32B NRSN1 MIB1 CHCHD2 PEX1 CCNH FAM76A CABLES2 AQP9 EPB41L3 HARBI1 TBC1D32 SETMAR TBC1D9 HSD17B6 FAM91A1 GABRB2 DENR RPS18 HPGD KCP KRR1 MUS81 ARL3 SLC18B1 TRAPPC9 CDK14
